Paper: PMC10036122
Source: Rummagene, which extracts columns of genes from supplementary tables. Genes are given as human symbols even where the study used another organism, and not in the table's order.

Column: elife-84415.pdf-2-NDUFV1
Genes (35): MT-ND1 MT-ND2 MT-ND3 MT-ND4 MT-ND4L MT-ND5 MT-ND6 NDUFA1 NDUFA10 NDUFA11 NDUFA12 NDUFA13 NDUFA2 NDUFA3 NDUFA5 NDUFA6 NDUFA7 NDUFA8 NDUFA9 NDUFB1 NDUFB10 NDUFB2 NDUFB3 NDUFB4 NDUFB5 NDUFB6 NDUFB7 NDUFB8 NDUFB9 NDUFS1 NDUFS2 NDUFS3 NDUFS7 NDUFS8 NDUFV2

Column: elife-84415.nxml--Subunit_Name
Genes (42): MT-ND1 MT-ND2 MT-ND3 MT-ND4 MT-ND4L MT-ND5 MT-ND6 NDUFA1 NDUFA10 NDUFA11 NDUFA12 NDUFA13 NDUFA2 NDUFA3 NDUFA5 NDUFA6 NDUFA7 NDUFA8 NDUFA9 NDUFB1 NDUFB10 NDUFB11 NDUFB2 NDUFB3 NDUFB4 NDUFB5 NDUFB6 NDUFB7 NDUFB8 NDUFB9 NDUFC2 NDUFS1 NDUFS2 NDUFS3 NDUFS4 NDUFS5 NDUFS6 NDUFS7 NDUFS8 NDUFV1 NDUFV2 NDUFV3
